Gene lists read by software from the paper's tables and supplementary files (Rummagene). Names were converted to human gene symbols, whatever the organism studied; row order is not kept.

Genes (1375): NTS, TFRC, GNLY, PLTP, IL10, PSMD13, NFYC, IL24, FGFRL1, CYLD, CXCL14, KIR2DS1, NOX3, UBR1, LCN6, ELANE, NR1D1, APOD, PSMC1, FAM3C, KLRD1, PSMD6, RARG, C5AR2, IFNAR1, BLNK, ANGPTL4, CCL24, TAP2, OPRM1, TAC1, SEMA3F, HLA-C, PGLYRP1, DEFB4B, PLAAT4, LCN2, KIR2DS4, SFTPD, IFNK, NCOR2, NPPB, TYMP, CORT, GDF10, RBP4, HLA-DRB4, PTPN6, IGH, ADRM1, FAM3D, JUN, PLSCR1, CD74, STC1, GHSR, PTGDR2, TNFSF4, B2M, IL6ST, NFKBIA, AQP9, PAK4, TCHHL1, NR6A1, CMTM2, RXRG, TACR1, SAA1, EGFR, MLNR, DUOX1, RARA, CD40LG, SLC11A1, LEAP2, REG3G, GRB2, MSR1, IL11RA, NRP1, SH3BP2, PTGER2, GNRHR, NDRG1, PROCR, AKT2, PSMD11, CTSL, TRH, MTNR1A, NMB, DEFB119, HNF4G, ROBO3, INHBA, EPOR, PGRMC2, OAS1, SHC3, CCL7, IL9, ANGPTL7, IRF5, TGFBR2, THPO, TOR2A, TAPBPL, TSHR, ELAVL1, PSMC5, RAC1, CD1C, MMP12, IL7R, IFNA6, AGT, ANXA6, PPBP, IL34, CCL3, CD320, BMP3, ORM2, HLA-DRB3, ERAP1, FGF2, IL23R, IL13RA2, CXCR6, CXCR2, THRB, MAP3K14, GDF11, RHOA, PAK2, IL3RA, IFNG, TNFSF14, PDGFRL, KLRK1, TNFSF13B, LRP1, IL36A, ARG2, TANK, CCL23, CTSE, HTR3E, ADM, TRIM5, UTS2B, TMSB10, LMBR1, EDNRA, LCN12, LECT2, INHBC, PTGER1, TBK1, IL12A, CCL8, IFNA5, INS-IGF2, IFNL3, IL36B, FGF11, IL10RA, CCL14, SEMA6C, FCN2, CGB5, LGMN, DEFB129, MX1, CXCL1, GH2, NPR1, TAFA4, OXTR, S100A12, ADIPOQ, IFNA1, GMFG, NDP, GALP, SPINK5, CCK, IL12RB1, MDK, BMP4, SEMA4D, CD81, LOC102723407, HJV, PSME1, FGF4, IKBKB, ICOS, ENDOU, FLT3, IL20RA, IL1R1, PSME2, TGFB1, DEFB107A, IL27, JAG1, S100A10, LTBP4, CRIPTO, RIGI, CD48, CALCB, HLA-DRA, UCN3, DEFB113, GDF5, IFI30, TNFRSF17, LYN, HBEGF, ANGPT4, CER1, PGC, TGFB2, CCL2, GREM2, MMP9, PDCD1, NR4A1, S100A14, IL2RA, CHGB, IL5, IFNL1, S100A7, CD22, PSMD7, MC1R, IL22RA2, NR1H4, MCHR1, OSTN, CHUK, DLL4, TCF7L2, NR5A2, PLXNA3, LCK, SHC2, S100A11, HDGFL3, CRABP1, CXCL16, SLIT2, LACRT, FGF7, IL6, MIA, GSK3B, PIK3CG, PRF1, TNFSF15, PSMD5, CBLB, FGFR4, PMCH, CBLC, HLA-F, HLA-B, KIR2DL4, PLXNC1, CHP1, PML, PROK2, KDR, DEFB105A, ANGPTL3, HLA-DPB1, CHIT1, JAG2, S100A6, NOD1, PSME3, PPARD, GDF15, CACYBP, NCR1, BPIFB1, OBP2B, R3HDML, HDGF, MC3R, CXCL3, TSLP, TKFC, DEFB106B, KLRC2, FGF20, NFKB1, HTR3A, CGB8, TINAGL1, CRIPTO3, PRL, CSH1, SEMA7A, PLXNA4, NEO1, AHNAK, FAM3B, NPPC, FASLG, GKN1, PGF, LTB, KNG1, PPY, CRABP2, IL20, LALBA, PIK3R1, MANF, PF4, IGF1, AR, IFNGR1, EREG, SYK, UTS2, BID, CYSLTR2, HLA-DRB5, NRG3, PCSK2, SSTR5, CXCL6, PROC, PPARA, CCR1, NENF, RELB, TMSB15B, S100A5, AKT3, CGB1, NFKBIZ, CRIM1, HLA-DMA, MC2R, AVPR2, NPR3, HFE, FGF19, CCL4L1, APLN, NCK2, ZAP70, IFNLR1, CCL26, NTF3, IL31, CD3D, MAPK14, HSPA1A, NPY, DEFA6, ADRB2, IL36G, DEFB104B, C5AR1, TNFRSF14, CCRL2, AMBN, GDF7, IGF1R, LCP2, LHB, SEMA5B, FABP12, ADIPOR1, TNF, HLA-DMB, IRF1, PAK5, SEMA6D, TMSB4Y, POMC, DEFB131A, HCK, MASP2, ACKR4, PLA2G2A, FGF14, LTBP2, TPM2, KLRC3, TAFA3, CCN2, TLR2, INHBE, IL32, UCN2, RORB, IL36R, LIMS1, JAK2, CSRP1, NR2F2, CD1A, IL17RA, CX3CR1, PIK3R5, KIR3DL3, IRF9, RAC3, LGR4, AMH, CTSB, GRAP2, FGF1, CCL15, CD79A, PLXNA1, UCN, TEK, CXCL9, JUND, S100A8, OSM, CD3G, BPI, CTSS, DEFB114, IL20RB, SAA2, FIGNL2, LTB4R2, CCN1, INSL5, PENK, ACVR1C, CXCL8, LTBP1, MCHR2, GUCA2A, TNFRSF18, FGF12, PDK1, PDGFRA, GLP2R, VEGFB, SEMA3G, TRPC4AP, BDNF, HLA-DQA1, HLA-G, RAC2, PGLYRP2, SRC, PTK2B, CMKLR1, ANGPT1, AZGP1, IL17RB, IL25, TNFRSF1B, AEN, PLXNB2, SERPINA3, PDGFA, KLRC1, RBP2, GDNF, MYDGF, PTH2R, NOD2, CGA, DUOX2, PPP3R2, IL33, TNFRSF13C, CHGA, PAK3, GCGR, NODAL, BMP1, RORA, PGLYRP4, PRDX2, GPR17, ADAR, APOBEC3A, CCL1, CXCR1, DEFB135, GPR33, SEM1, INSR, SLPI, TLR3, SLIT1, CD1D, PTGER3, MAP3K8, SCG2, NGFR, CLCF1, MAPK8, PDYN, CCN3, FSHR, HLA-DOA, GIPR, CD86, FABP7, PSMD1, RAET1L, TNFRSF19, IGL, WNT5A, RNASE3, CD19, ULBP1, FGR, GREM1, HLA-DPA1, DEFB125, ULBP3, IL1R2, IL17C, COLEC10, HTR3B, HTN1, KIR2DL1, NGF, ANGPTL5, IL5RA, CD28, APOBEC3F, CSF2, NEDD4, ACO1, CCR8, SDC1, IDO1, IL15, PLXNA2, RBP5, SOD1, CXCL17, CMTM7, BTC, LTA, CRLF2, DEFB107B, TMSB4X, LAT, DEFB106A, PSPN, EIF2AK2, HMGB1, HMOX1, HSPA1L, VTN, IL26, CELA1, LCNL1, TLR1, CAMP, GDF3, APOH, GRP, SOCS1, PTGER4, IL10RB, RNASEL, FAS, AGTR2, IRF7, EDN3, FGF5, IREB2, IL1RAP, FCGR2B, HGF, CCL13, IL17RC, ZYX, ROBO1, CCL3L1, LCN9, IL2RB, DEFA4, NR5A1, RSAD2, STAT3, LILRB3, FGF13, LIFR, PCSK1, TGFBR1, TNFRSF10C, ECD, BMPR1B, NR0B1, HLA-A, SDC3, PPP3CC, LANCL1, CTLA4, DEFB132, SFTPA1, TNFRSF10B, IL1B, TEC, TRHR, TLR7, FOS, RXRA, DEFA3, PIK3CD, PTPN11, OSMR, IFNGR2, LEFTY2, MUC5AC, PSMD14, REG1A, PRLH, SERPIND1, DCK, HTR1A, NOX5, A2M, NR2F6, HSPA6, KRAS, PAK1, ACKR3, IL33R, HTR3C, IL17A, SEMA4C, VEGFA, IAPP, CREB1, AGER, VAV3, BTK, TNFSF13, OBP2A, BMP2, NR1H3, PLXND1, SST, PTPRC, NFKBIE, AGRP, IGK, IGF2R, DMBT1, IL13, PSMC6, CBL, FGF23, RBP7, KIR2DS5, BMPR2, APLNR, BPIFB2, FGFR3, NOX1, SEMA6A, ACKR2, CCL19, ANGPTL1, CSF3, IL18, GPI, TRIM22, DEFB112, FPR1, TNFRSF8, DEFB131B, TAFA1, TIE1, CRH, ACVR1B, IL4R, PPP4C, DEFB103A, TNFRSF25, CAT, LEP, LTB4R, IFNA4, AMHR2, NOS1, NR2C1, IL18R1, RABEP1, IRF3, MET, OPRK1, FGF18, NR2E1, TAFA2, FABP5, TAPBP, CCL16, DEFB4A, TNFRSF11A, IFNAR2, XCR1, TRIM27, ANOS1, RELA, TNFAIP3, CD72, NFYB, HSP90AA1, CCL3L3, BACH2, CALCRL, CXCR4, ADIPOR2, DEFB116, DEFB128, CXCL10, PTHLH, CHP2, AVP, FPR2, JAK1, ITGB2, IL23A, UBXN1, HSPA5, ACTG1, BPHL, INSL3, LHCGR, CD40, NOS2, BRAF, SSTR2, GIP, FGF6, PDF, GALR3, CXCL5, IL7, CCL28, SLC40A1, IL17RE, FGFR2, LIF, SDC4, NR4A2, PLAU, FGF3, DEFB121, PTGDS, CXCL2, CSK, NRG4, NPPA, IFNA13, IL22, GPR32, CTF1, ARTN, S100A13, KIR3DL1, GRN, CXCL11, OSGIN1, IL16, CCL5, RNASE2, CGB3, KCNH2, CCL21, EDNRB, FCGR3B, SECTM1, PSMD3, PF4V1, IFNA10, IFNB1, PTGDR, TYROBP, TAP1, ESR1, WFIKKN1, THBS1, PIK3CB, C8G, CD4, FLT3LG, ICAM1, ROBO2, TNFRSF12A, GZMB, DEFB108B, RFXANK, F2R, CRHR2, PDGFB, ARAF, DEFB1, PTGS2, INS, ANGPTL2, IKBKG, MUC4, APOM, BMP7, CCR5, CMTM8, NR1H2, PLCG2, ARRB1, NRTN, INSL6, HLA-DQA2, ERAP2, CLDN4, MIF, INSL4, AGTR1, PTH2, CR2, HAMP, XCL1, TLR8, GAST, LPA, CKLF, ISG20L2, IKBKE, DEFB127, VAV2, CMTM5, CCL18, CD14, PSMD4, AREG, PAK6, LGR6, PIK3CA, PRKCG, INHA, FGF17, VGF, SEMA5A, MSTN, PPARG, S100A9, ICAM2, IFNE, HLA-E, AVPR1B, CX3CL1, CMTM6, FYN, SHC4, ZC3HAV1, DEFB110, ESRRG, FABP3, NFKBIB, SP1, SEMG1, CIITA, IL21R, FGF16, OGFR, SHC1, PDIA2, AKT1, CCR7, CD244, PMP2, MPO, CRLF1, RLN2, TNFSF8, DEFA1B, HSPA2, PSMD8, SLC10A2, S100A1, UNC93B1, PDGFRB, EPO, RAET1G, KLKB1, TGFBR3, IFITM1, CCL11, CCL4, BPIFC, WFDC2, NR2F1, BMP6, CD1E, TNFRSF1A, PTX3, MICB, BCL10, LTF, STING1, C5, HLA-DOB, SEMA3B, ISG20, KIR2DL5A, SLC22A17, GHRHR, FABP2, PRTN3, NOX4, NR3C2, DEFB130A, BPIFA2, AZU1, CCR4, HTR3D, TNFSF18, VEGFD, XCL2, MR1, SSTR1, NR3C1, RAF1, DAXX, PRKCA, BMP5, GNRH2, TNFSF12, EPPIN, TFR2, ABCC4, FLT4, TNFRSF4, IL17D, CCL27, SOS1, APOBEC3H, FABP9, DEFB115, SYTL1, CANX, RXFP3, LRSAM1, HLA-DQB1, SPAG11A, IFNA21, IL4, GDF1, KIR2DS3, PDGFD, HSPA4, TNFRSF10D, RNASE7, PRLR, LBP, S100Z, TK2, RFXAP, LEFTY1, PTK2, BMP8A, IFNA2, ACTA1, IFNA14, BMP8B, HSPA8, SORT1, FGF8, TUBB3, OPRD1, KITLG, ISG15, DEFA5, RORC, NFYA, CSPG5, CD79B, IL2RG, PSMC2, FURIN, TLR4, SKIC2, SPAG11B, CCL20, RETNLB, FABP4, MASP1, ECPAS, RLN3, DEFB118, CARD11, MALT1, NFAT5, DES, SOCS3, DEFB104A, GDF2, NFATC1, IFNA8, IL12RB2, LTBR, RABEP2, GRK2, ACVR2A, IFNW1, CSF1, IL31RA, ELN, PPP3CA, SH2D1B, UMODL1, IL19, S100B, NR2C2, CYBB, C3, CSF1R, BPIFB6, ADM2, MAPK1, QRFP, SDC2, NR2E3, HRAS, PNOC, IGF2, GNRH1, TYK2, ADCYAP1R1, DEFB124, KIR2DL2, PROK1, MTNR1B, TRAF3, ADA2, MBL2, BPIFB3, OLR1, IL18RAP, PRLHR, CETP, PTH, CD8B, FCGRT, FGF10, FSHB, PSMD2, MICA, IFNA16, TNFRSF10A, BECN1, GPHB5, PSMC4, GAL, IL1RN, IL15RA, LGR5, S1PR2, CSH2, GNAI1, RAET1E, MAPK3, STAT1, KIR3DL2, BMP10, NMBR, IL2, DHX58, FABP6, OPRL1, CXCL12, DEFB123, EBI3, LTBP3, PTAFR, TNFSF11, RASGRP3, GCG, PPIA, AMELX, EGF, TGFA, CDC42, MX2, RARB, SEMA3A, NFATC3, PDIA3, NFATC4, NRP2, CRHR1, GH1, PRDX1, ANGPTL6, PLXNB3, CCR6, SEMA6B, CD1B, SEMG2, HTN3, TAFA5, GHRH, RLN1, NCR3, VIPR1, TXK, TNFRSF13B, IL3, BMP15, APOBEC3G, BIRC5, OGN, BMPR1A, EPGN, PLXNB1, BCL3, LCN10, OXT, DEFB134, CNTF, PPP3R1, FLT1, MLN, CD70, LOC102724971, HRG, GPHA2, IL36RN, DEFB126, LCN8, AVPR1A, IL9R, SCGB3A1, BPIFB4, COLEC12, SEMA3C, AP3B1, IL27RA, KLRC4, RXFP1, FGFR1, NTF4, NLRX1, SLC29A3, CSF2RA, VDR, RETN, PSMD10, NCK1, IL12B, TMPRSS6, DEFB136, CRLF3, CD3E, IL17RD, BRD8, TMSB15A, CDK4, CGB7, CLEC4M, S100G, SEMA4A, CALCR, CNTFR, FGF22, S100A3, SPP1, MAP2K2, MAPT, LYZ, SEMA4F, NR1I3, NRG2, VCAM1, MAVS, HLA-DRB1, CYSLTR1, C3AR1, FGF21, PDGFC, IL6R, PTH1R, IL21, NPFF, TPT1, STAB2, CASP3, RASGRP1, TGFB3, ACVR2B, SEMA4B, BPIFA1, CST4, ITGAV, TNFRSF11B, GMFB, S100P, THRA, APOBEC3C, CLEC11A, S100A16, RXRB, DEFB103B, CTSG, CD8A, BPIFA3, CD209, ACVRL1, LCN15, FGA, NRG1, CCR3, MAP2K1, TSHB, SH2D1A, SFTPA2, ESM1, HDAC1, LCN1, IFNL2, VIPR2, CD247, BST2, DKK1, NR0B2, TNFSF9, SBDS, ESRRA, SEMA3E, IL17B, CXCR3, CXCL13, PRKCB, CCR10, CDNF, TXLNA, IL37, GFAP, CCL25, ACKR1, DCD, ITK, PTGFR, PTN, TNC, ENG, CDH1, NCR2, F2RL1, SEPTIN7, ILK, GALR2, DDX17, CRP, CALR, CCL4L2, RBP1, NR1D2, ESR2, CSHL1, PYY, GHRL, IFNA7, PIK3R2, RXFP2, TNFRSF21, ADRB1, ITGAL, GHR, PRKCQ, GDF6, PAEP, PGLYRP3, FCER1G, TG, PLCG1, HSP90AB1, FCGR3A, VAV1, CCL22, ULBP2, KL, HNF4A, CMTM1, CMA1, EDN1, VEGFC, S100A7A, TNFSF10, LMBR1L, RFX5, SOS2, VIP, ALB, NAMPT, KIR2DL3, MPL, HCST, S1PR1, OASL, S100A2, PSMB8, EED, IL13RA1, STC2, CALCA, AIMP1, CXCR5, CMTM4, SEMA4G, ESRRB, IL17F, PLAUR, TNFRSF6B, IFIH1, CGB2, NRAS, LEPR, INHBB, VIM, CCL17, CSF2RB, DEFA1, NR4A3, CMTM3, ORM1, NR1I2, TNFRSF9, GLP1R, GPER1, GDF9, MARCO, SCT, IL1A, PI3, SLURP1, EDN2, DEFB130B, ZC3HAV1L, FGF9, IFNA17, PI15, NFATC2, HSPA1B, PGR, PIK3R3, GBP2, IL22RA1, INPP5D, CSF3R, CCR9, SCTR, NUDT6, IL38, DEFB105B, PSMC3, PPP3CB, SEMA3D, IL11, MC4R
Column: Table2.xlsx-Table_S1_ImmPORTGeneList-Symbol

Paper: PMC12237646
